Gene lists read by software from the paper's tables and supplementary files (Rummagene). Names were converted to human gene symbols, whatever the organism studied; row order is not kept.

Genes (11): ACTB CDH1 GAPDH MARS2 MCU MMP2 SNAI1 SNAI2 TP53 TWIST1 ZEB1
Column: mmc1.docx-2-Gene
Caption: Multimedia component 1

Paper: PMC9947422
